Source: Rummagene, which extracts columns of genes from supplementary tables. Genes are given as human symbols even where the study used another organism, and not in the table's order.

Genes (1170): A4GALT, ABT1, ACP5, ACRBP, ACTL7B, ACTN1, ADA, ADAM12, ADAMDEC1, ADAMTS1, ADAMTS14, ADAMTS16, ADAMTS18, ADAMTS2, ADAMTS7, ADM2, ADPGK, ADRA2B, AEN, AFP, AGTR1, AIM2, AIPL1, AKR7A3, ALDH1A2, ALLC, ALPK2, ALX1, ALX4, ALYREF, ANAPC4, ANKDD1B, ANKRD1, ANKRD22, ANKRD60, ANTXR2, ANXA1, ANXA8L1, AOX1, APAF1, APCDD1L, APLNR, APOA1, APOA5, AQP10, AQP2, AQP3, AREG, ARHGAP11B, ARHGEF2, ARHGEF35, ARRDC4, ASF1B, ASPHD1, ASPM, ATF3, ATG12, ATP2A1, ATP6V0A2, AUNIP, AURKA, AURKB, B3GNT3, B3GNT7, B4GALNT3, BACE2, BANK1, BARX1, BCAT1, BCL11B, BFAR, BICD1, BIRC5, BMP1, BMP10, BMS1, BNC1, BOLA2, BORA, BPIFB4, BRIP1, BST1, BTG1, BTN1A1, BUB1, BUB1B, C10orf67, C11orf24, C1QTNF2, C1QTNF9B, C1S, C1orf116, C20orf141, C20orf173, C3orf22, C4orf46, C5orf34, C5orf52, C7orf33, C8B, C8orf58, C9orf40, CA13, CABP2, CALR, CANT1, CAPN5, CARHSP1, CBX2, CCDC15, CCDC150, CCDC152, CCDC166, CCDC17, CCDC42, CCDC54, CCDC63, CCDC8, CCIN, CCL11, CCNA2, CCNB1, CCNB2, CCNE2, CCNYL1, CCP110, CCR10, CCR6, CCR8, CD1B, CD1E, CD209, CD226, CD244, CD247, CD248, CD276, CD300LB, CD3D, CD3G, CD46, CD48, CD5, CD69, CD70, CD72, CD80, CD96, CDC20, CDC25C, CDC42EP3, CDC45, CDCA2, CDCA3, CDCA4, CDCA5, CDCA7L, CDCA8, CDH16, CDH23, CDK1, CDK2, CDK5RAP2, CDKAL1, CDKN1A, CDKN2A, CDKN2C, CDR2, CDRT15L2, CDT1, CDX2, CEBPD, CEL, CELA3A, CELSR1, CENPA, CENPE, CENPF, CENPK, CENPL, CENPM, CENPN, CENPO, CENPP, CENPU, CENPW, CEP152, CEP55, CFI, CFLAR, CHAF1A, CHAT, CHEK2, CHI3L2, CHIC2, CHMP1A, CHRNA1, CHRNA5, CHRNA9, CHSY1, CIITA, CILP2, CIMAP1C, CKAP2L, CKAP4, CKS1B, CKS2, CLCN1, CLCN7, CLDN19, CLDN6, CLEC10A, CLEC12A, CLEC12B, CLEC18A, CLEC18B, CLEC4A, CLEC6A, CLN3, CLRN1, CLSPN, CMC1, CMTM3, CNIH4, COL13A1, COL18A1, COL1A1, COL1A2, COL27A1, COL3A1, COL4A1, COL4A2, COL5A1, COL5A2, COL6A2, COL6A3, COL6A5, COL9A3, COLEC11, COLEC12, COLGALT1, COPS3, COQ2, CORIN, COX19, CP, CPA3, CPA4, CPA5, CPA6, CPSF3, CRABP2, CREB3L1, CRIP1, CRNN, CRP, CRTAM, CRYGS, CSGALNACT2, CSK, CSRP3, CST2, CST6, CSTA, CTHRC1, CTLA4, CXCL9, CXCR6, CYB5R5, CYP2C19, CYP4F22, CYP7A1, DAGLB, DAPK3, DAXX, DAZAP1, DCAF15, DCUN1D4, DCUN1D5, DDX39A, DEFA1B, DEPDC1, DEPDC1B, DEPDC7, DERL2, DGCR8, DHRS1, DHRS2, DHX8, DIP2A, DLGAP5, DLX5, DMBX1, DMRT2, DNAJB1, DNMT1, DNMT3A, DOK2, DPEP3, DPP9, DPYSL5, DRD3, DSN1, DSPP, DTL, DUOX2, DUSP10, DUSP12, DUSP16, DYNLT4, DYRK4, DYSF, E2F1, E2F2, E2F6, E2F8, EBF3, EBLN2, ECT2, EDARADD, EDRF1, EFNA1, EFTUD2, EGF, EGFLAM, EHBP1L1, EID3, EIF4E2, EIF4EBP1, ELAVL1, ELF2, ELF3, ELF5, ELN, EMILIN1, EMP3, EN1, EN2, ENPP1, EOMES, EPHB2, ERP27, ESM1, ESPL1, ESPNL, ESRRB, ETV6, EVA1C, EXO5, EXOC3L2, EXOC3L4, EXOSC1, EXOSC8, EXOSC9, EZH2, F2RL2, F2RL3, FABP5, FADD, FAF1, FAM107B, FAM114A1, FAM170B, FAM187A, FAM209B, FAM20C, FAM3D, FAM53B, FAM76B, FANCA, FANCC, FANCD2, FANCI, FANCL, FANCM, FASTKD3, FAT4, FBLIM1, FBLN5, FBLN7, FBXW2, FCGBP, FCGR2B, FCGR3A, FCN3, FEN1, FER1L6, FIRRM, FKBP11, FLVCR1, FMO1, FN1, FNDC1, FOLR3, FOS, FOSL2, FOXA1, FOXE1, FOXM1, FOXN2, FOXR1, FRMD8, FRRS1, FSBP, FSCN1, FST, FUT7, GAL, GALNT12, GAR1, GARIN4, GAS1, GAS2L3, GATA6, GBA1, GCSAML, GDAP2, GDF5, GFI1, GGCX, GGN, GHSR, GINS1, GINS2, GJA3, GLCE, GMEB1, GNL2, GNLY, GNS, GPBAR1, GPC6, GPN1, GPR142, GPR156, GPR31, GPR55, GPR87, GPRC5A, GPX8, GRB14, GREM1, GRK1, GSC, GSTA1, GTF2E2, GTPBP2, GTSE1, GTSF1, GTSF1L, GUCD1, GZMB, HAND2, HAO2, HAPLN3, HARBI1, HAUS1, HAUS8, HCN4, HDAC2, HELB, HEXA, HEYL, HHAT, HHIP, HILPDA, HJURP, HLA-DPA1, HLA-DPB1, HLA-DQA1, HLA-DQB1, HLA-DRA, HLA-DRB1, HLX, HMHB1, HMMR, HMX3, HNRNPA3, HNRNPF, HOXA10, HOXA6, HOXA7, HOXA9, HOXB5, HOXB6, HOXC10, HOXC13, HOXC4, HOXC6, HOXC8, HOXD13, HOXD9, HSD17B7, HSF5, HSH2D, HSPA14, HSPA6, HSPG2, HTR3D, HTR4, HYAL2, HYCC1, ICOS, IDI2, IDO1, IER2, IER5, IFFO1, IFI30, IFNA5, IGF2BP2, IGF2BP3, IGFBP2, IGFL3, IKBIP, IKBKE, IL15, IL17C, IL18BP, IL20, IL20RB, IL22RA1, IL22RA2, IL2RB, IL36G, IL4I1, IL5RA, IL6, IL7R, ILDR1, ILF2, INIP, INSL3, INSM1, INTS7, IQGAP1, IQGAP2, IRX4, ISG20, ISL1, ISL2, ISLR, ITGA4, ITGB3, ITLN1, ITPKC, ITPRIP, IZUMO3, JAK3, JAM3, JUNB, KAZALD1, KBTBD8, KCNA10, KCNE1, KCNE4, KCNH7, KCNJ1, KCNK2, KDELR2, KDM4E, KERA, KIF11, KIF14, KIF18A, KIF20A, KIF22, KIF23, KIF2C, KIFC1, KIR2DL3, KIR3DL1, KLF6, KLHL14, KLK13, KLK4, KLRB1, KLRF2, KNSTRN, KNTC1, KPNA2, KPNA7, KRT1, KRT14, KRT15, KRT18, KRT34, KRT77, KRT86, KRT9, KRTAP1-5, KRTAP3-2, KRTAP5-9, KTI12, LAG3, LAIR2, LALBA, LAMC3, LARP4B, LBX1, LCT, LCTL, LEMD1, LENEP, LEPROTL1, LGALS2, LHX2, LIF, LIM2, LIMD2, LIN9, LIPG, LIPN, LMAN1L, LMNA, LMNB1, LMX1B, LOX, LOXL1, LOXL2, LOXL3, LPAR2, LPCAT1, LPGAT1, LRR1, LRRC10, LRRC66, LRTM1, LSP1, LTB4R, LTB4R2, LTV1, LUM, LYAR, LYG1, LYPLA2, LYZ, M6PR, MAD1L1, MAD2L1, MAD2L2, MAFA, MAGOH, MAK16, MAML3, MAP3K1, MAP3K6, MAP3K8, MAPKAP1, MASTL, MBL2, MBOAT1, MCAM, MCIDAS, MCL1, MCM10, MCM2, MCM3, MCM4, MCM5, MCM6, MCM8, MCTP2, MDGA1, MDK, MED27, MED28, MEIS1, MELK, MEMO1, MESP2, METTL1, METTL22, MEX3D, MFAP2, MFSD12, MFSD6L, MGME1, MGP, MICAL1, MICALL2, MIS18A, MKI67, MLNR, MMP10, MMP13, MMP19, MMP2, MMP7, MMP9, MMS22L, MND1, MS4A2, MS4A4E, MS4A6E, MSANTD3, MSC, MSH2, MSH4, MSMP, MSX2, MTA2, MTBP, MTFR1, MTFR2, MTHFD1L, MTHFR, MTMR2, MYB, MYBL2, MYEOV, MYL4, MYO3B, MYO9B, NAA38, NCAPD2, NCAPG, NCAPH, NCLN, NDC80, NDE1, NDUFAF7, NDUFC2-KCTD14, NFIL3, NFKB2, NGFR, NHLH2, NIP7, NKAIN1, NKG7, NKX2-1, NKX3-2, NLRP10, NME8, NMUR1, NOD1, NOL11, NOM1, NOP10, NOX4, NPHS2, NPNT, NPR1, NPR3, NPSR1, NR5A2, NRBP1, NRM, NSMCE2, NSMCE4A, NSUN4, NTS, NUDT5, NUF2, NUP155, NUP214, NUP37, NUP93, NUSAP1, NUTM1, NXPH4, NXT1, OCSTAMP, OIP5, OIT3, OLIG3, OMP, OR2B11, OR2M5, OR4A47, OR4F17, OR51E1, OR52B4, OR52K1, OR5AK2, OR8D4, OR8G5, ORAI1, ORC1, ORC6, OSTC, OTOP2, OTOR, OTUB2, OTX1, P2RY6, P4HA3, P4HB, PAPOLB, PAQR4, PARP15, PARPBP, PATE2, PAX4, PBK, PBX3, PCDHA7, PCDHB8, PCNA, PDCD1, PDCL3, PDE5A, PDE7A, PDGFRL, PDIA5, PDIK1L, PDLIM4, PGD, PHTF1, PHTF2, PI4K2B, PIF1, PIK3C2B, PITX1, PKIB, PKMYT1, PKN3, PLAC8, PLAU, PLAUR, PLD5, PLEK2, PLEKHG2, PLEKHO1, PLEKHS1, PLK1, PLK3, PLK4, PLVAP, PNLIP, PNLIPRP3, POC5, POLA2, POLE, POLE2, POLE4, POLG, POLR2D, POSTN, PPCDC, PPIAL4G, PPM1G, PPP1CA, PPP1R14B, PPP1R27, PPP4C, PPY, PRAMEF7, PRB4, PRCC, PRDM13, PRG2, PRMT6, PRND, PROC, PROP1, PRSS36, PRSS57, PSKH2, PSMA4, PSMD11, PSME4, PSMG4, PSRC1, PSTPIP2, PTBP3, PTCHD4, PTGER1, PTGER4, PTGFR, PTGIR, PTK7, PTPDC1, PTPN22, PTPN7, PTPRK, PTPRO, PTTG1, PTX3, PUSL1, PXDN, QRICH2, RAB44, RACGAP1, RAD1, RAD51, RAD51AP1, RAG1, RAI14, RALY, RARS2, RAX, RBBP8, RBM14-RBM4, RBM44, RBM8A, RBP5, RCC2, RCE1, RCOR1, RCVRN, REC8, RECQL, RECQL4, REEP4, REL, RETN, REXO2, RFC3, RGS1, RGS13, RGS16, RGSL1, RIOK3, RIPK1, RMI2, RNASEH2A, RNF122, ROR2, RPIA, RPN2, RSPH6A, RTCA, RTKN2, RTP2, RUFY4, RUMY2, S100A3, S100A4, S100A7A, SACK1D, SACK1G, SAMD3, SASS6, SBNO2, SCEL, SCGB1A1, SDC1, SEC23IP, SECTM1, SEMA3A, SEMA4C, SEMG2, SERINC2, SERPINB2, SERPINB3, SERPINB8, SERPIND1, SFN, SGCA, SGMS2, SH2D2A, SH2D4B, SHCBP1, SHOX2, SI, SIK1, SIKE1, SIM1, SIM2, SIPA1, SIRPG, SIRT7, SIX3, SKA1, SKA3, SLAMF1, SLAMF6, SLAMF8, SLAMF9, SLC10A6, SLC12A7, SLC15A4, SLC18A3, SLC20A1, SLC22A1, SLC22A12, SLC23A3, SLC25A19, SLC25A21, SLC2A6, SLC30A5, SLC30A7, SLC35B2, SLC35G3, SLC43A3, SLC45A2, SLC47A1, SLC50A1, SLC6A5, SLC7A13, SLC9A1, SLN, SMC2, SMC4, SNAI1, SNRNP40, SNRPB, SNRPD1, SOAT2, SOCS3, SOST, SP5, SP8, SPACA3, SPACA7, SPAG4, SPATA13, SPATA18, SPC24, SPHK1, SPINK1, SPMIP8, SPON2, SPPL2A, SPRED3, SPRYD4, SPTB, SPTBN5, SRD5A1, SRD5A3, SRSF7, SSNA1, ST3GAL2, STAC3, STAM, STARD6, STARD9, STIM2, STK10, STK31, STRA6, STX6, SULT1C2, SULT1C3, SUV39H2, SVEP1, SVIL, SYCE1L, SYNE3, SYTL1, TACC3, TAS2R41, TAS2R60, TAS2R9, TBATA, TBC1D26, TBC1D28, TBX1, TBX18, TBX19, TBX21, TDO2, TEAD3, TEAD4, TEN1, TES, TFAP2A, TFB1M, TGFBI, THOC5, THOC6, TIAL1, TIFAB, TIMELESS, TK1, TLX3, TMC7, TMEM154, TMEM165, TMEM217, TMEM39B, TMEM44, TMEM61, TMEM89, TMPO, TMPRSS11E, TMPRSS12, TMPRSS6, TMTC4, TNFAIP6, TNFAIP8, TNFRSF18, TNFSF14, TONSL, TOP2A, TOP3A, TP53I3, TPM4, TPRG1, TPX2, TRAFD1, TRAPPC10, TRH, TRIM26, TRIML2, TRIP13, TRMT6, TSACC, TSLIG1, TSPAN2, TSSK1B, TTC27, TTC39C, TTI2, TTL, TTR, TUBA3C, TUBB6, TWIST2, TXLNA, TXNDC5, TXNDC9, TYMP, TYMS, TYRP1, UBALD2, UBASH3A, UBE2C, UBE2I, UCHL3, UGCG, UGT2B10, UGT2B11, UGT2B17, UGT3A1, ULBP1, ULBP2, UNC45B, UNC5B, USP14, USP15, USP31, UTF1, VASH1, VASH2, VAX1, VDR, VIM, VLDLR, VMP1, VRK1, WEE1, WNT10A, WNT2, WNT4, XCL1, XCL2, XXYLT1, YME1L1, ZBTB2, ZBTB8B, ZC3H12D, ZC3H18, ZMYM5, ZMYND19, ZNF26, ZNF367, ZNF394, ZNF436, ZNF682, ZNF683, ZNF726, ZNF738, ZNF750, ZNRF1, ZRANB3, ZSCAN16, ZWILCH, ZWINT
Column: can-23-2093_table_s4_suppst4.xlsx-S4G_Anticorrelated_genes-List_of_anticorrelated_genes

Genes (1168): A4GALT, ABT1, ACP5, ACRBP, ACTL10, ACTL7B, ACTN1, ADA, ADAM12, ADAMDEC1, ADAMTS1, ADAMTS14, ADAMTS16, ADAMTS18, ADAMTS2, ADAMTS7, ADM2, ADPGK, ADRA2B, AEN, AFP, AGTR1, AIM2, AIPL1, AKR7A3, ALDH1A2, ALLC, ALPK2, ALX1, ALX4, ALYREF, ANAPC4, ANKDD1B, ANKRD1, ANKRD22, ANKRD60, ANTXR2, ANXA1, ANXA8L1, AOX1, APAF1, APCDD1L, APLNR, APOA1, APOA5, AQP10, AQP2, AQP3, AREG, ARHGEF2, ARHGEF35, ARRDC4, ASF1B, ASPHD1, ASPM, ATF3, ATG12, ATP2A1, ATP6V0A2, AUNIP, AURKA, AURKB, B3GNT3, B3GNT7, B4GALNT3, BACE2, BANK1, BARX1, BCAT1, BCL11B, BFAR, BICD1, BIRC5, BMP1, BMP10, BMS1, BNC1, BOLA2, BORA, BPIFB4, BRIP1, BST1, BTG1, BTN1A1, BUB1, BUB1B, C10orf67, C11orf24, C1QTNF2, C1QTNF9B, C1S, C1orf116, C20orf141, C20orf173, C3orf22, C4orf46, C5orf34, C5orf52, C7orf33, C8B, C8orf58, C9orf40, CA13, CABP2, CALR, CANT1, CAPN5, CARHSP1, CBX2, CCDC15, CCDC150, CCDC152, CCDC166, CCDC17, CCDC42, CCDC54, CCDC63, CCDC8, CCIN, CCL11, CCNA2, CCNB1, CCNB2, CCNE2, CCNYL1, CCP110, CCR10, CCR6, CCR8, CD1B, CD1E, CD209, CD226, CD244, CD247, CD248, CD276, CD300LB, CD3D, CD3G, CD46, CD48, CD5, CD69, CD70, CD72, CD80, CD96, CDC20, CDC25C, CDC42EP3, CDC45, CDCA2, CDCA3, CDCA4, CDCA5, CDCA7L, CDCA8, CDH16, CDH23, CDK1, CDK2, CDK5RAP2, CDKAL1, CDKN1A, CDKN2A, CDKN2C, CDRT15L2, CDT1, CDX2, CEBPD, CEL, CELA3A, CELSR1, CENPA, CENPE, CENPF, CENPK, CENPL, CENPM, CENPN, CENPO, CENPP, CENPU, CENPW, CEP152, CEP55, CFI, CFLAR, CHAF1A, CHAT, CHEK2, CHI3L2, CHIC2, CHMP1A, CHRNA1, CHRNA5, CHRNA9, CHSY1, CIITA, CILP2, CIMAP1C, CKAP2L, CKAP4, CKS1B, CKS2, CLCN1, CLCN7, CLDN19, CLDN6, CLEC10A, CLEC12A, CLEC12B, CLEC18A, CLEC18B, CLEC4A, CLEC6A, CLN3, CLRN1, CLSPN, CMC1, CMTM3, CNIH4, COL13A1, COL18A1, COL1A1, COL1A2, COL27A1, COL3A1, COL4A1, COL4A2, COL5A1, COL5A2, COL6A2, COL6A3, COL6A5, COL9A3, COLEC11, COLEC12, COLGALT1, COPS3, COQ2, CORIN, COX19, CP, CPA3, CPA4, CPA5, CPA6, CPSF3, CRABP2, CREB3L1, CRIP1, CRNN, CRP, CRTAM, CRYGS, CSGALNACT2, CSK, CSRP3, CST2, CST6, CSTA, CTHRC1, CTLA4, CXCL9, CXCR6, CYB5R5, CYP2C19, CYP4F22, CYP7A1, DAGLB, DAPK3, DAXX, DAZAP1, DCAF15, DCUN1D4, DCUN1D5, DDX39A, DEFA1B, DEPDC1, DEPDC1B, DEPDC7, DERL2, DGCR8, DHRS1, DHRS2, DHX8, DIP2A, DLGAP5, DLX5, DMBX1, DMRT2, DNAJB1, DNMT1, DNMT3A, DOK2, DPEP3, DPP9, DPYSL5, DRD3, DSN1, DSPP, DTL, DUOX2, DUSP10, DUSP12, DUSP16, DYNLT4, DYRK4, DYSF, E2F1, E2F2, E2F6, E2F8, EBF3, EBLN2, ECT2, EDARADD, EDRF1, EFNA1, EFTUD2, EGF, EGFLAM, EHBP1L1, EID3, EIF4E2, EIF4EBP1, ELAVL1, ELF2, ELF3, ELF5, ELN, EMILIN1, EMP3, EN1, EN2, ENPP1, EOMES, EPHB2, ERP27, ESM1, ESPL1, ESPNL, ESRRB, ETV6, EVA1C, EXO5, EXOC3L2, EXOC3L4, EXOSC1, EXOSC8, EXOSC9, EZH2, F2RL2, F2RL3, FABP5, FADD, FAF1, FAM107B, FAM114A1, FAM170B, FAM187A, FAM209B, FAM20C, FAM3D, FAM53B, FAM76B, FANCA, FANCC, FANCD2, FANCI, FANCL, FANCM, FASTKD3, FAT4, FBLIM1, FBLN5, FBLN7, FBXW2, FCGBP, FCGR2B, FCGR3A, FCN3, FEN1, FER1L6, FIRRM, FKBP11, FLVCR1, FMO1, FN1, FNDC1, FOLR3, FOS, FOSL2, FOXA1, FOXE1, FOXM1, FOXN2, FOXR1, FRMD8, FRRS1, FSBP, FSCN1, FST, FUT7, GAL, GALNT12, GAR1, GARIN4, GAS1, GAS2L3, GATA6, GBA1, GCSAML, GDAP2, GDF5, GFI1, GGCX, GGN, GHSR, GINS1, GINS2, GJA3, GLCE, GMEB1, GNL2, GNLY, GNS, GPBAR1, GPC6, GPN1, GPR142, GPR156, GPR31, GPR55, GPR87, GPRC5A, GPX8, GRB14, GREM1, GRK1, GSC, GSTA1, GTF2E2, GTPBP2, GTSE1, GTSF1, GTSF1L, GUCD1, GZMB, HAND2, HAO2, HAPLN3, HARBI1, HAUS1, HAUS8, HCN4, HDAC2, HELB, HEXA, HEYL, HHAT, HHIP, HILPDA, HJURP, HLA-DPA1, HLA-DPB1, HLA-DQA1, HLA-DQB1, HLA-DRA, HLA-DRB1, HLX, HMHB1, HMMR, HMX3, HNRNPA3, HNRNPF, HOXA10, HOXA6, HOXA7, HOXA9, HOXB5, HOXB6, HOXC10, HOXC13, HOXC4, HOXC6, HOXC8, HOXD13, HOXD9, HSD17B7, HSF5, HSH2D, HSPA14, HSPA6, HSPG2, HTR3D, HTR4, HYAL2, HYCC1, ICOS, IDI2, IDO1, IER2, IER5, IFFO1, IFI30, IFNA5, IGF2BP2, IGF2BP3, IGFBP2, IGFL3, IKBIP, IKBKE, IL15, IL17C, IL18BP, IL20, IL20RB, IL22RA1, IL22RA2, IL2RB, IL36G, IL4I1, IL5RA, IL6, IL7R, ILDR1, ILF2, INIP, INSL3, INSM1, INTS7, IQGAP1, IQGAP2, IRX4, ISG20, ISL1, ISL2, ISLR, ITGA4, ITGB3, ITLN1, ITPKC, ITPRIP, IZUMO3, JAK3, JAM3, JUNB, KAZALD1, KBTBD8, KCNA10, KCNE1, KCNE4, KCNH7, KCNJ1, KCNK2, KDELR2, KDM4E, KERA, KIF11, KIF14, KIF18A, KIF20A, KIF22, KIF23, KIF2C, KIFC1, KIR2DL3, KIR3DL1, KLF6, KLHL14, KLK13, KLK4, KLRB1, KLRF2, KNSTRN, KNTC1, KPNA2, KPNA7, KRT1, KRT14, KRT15, KRT18, KRT34, KRT77, KRT86, KRT9, KRTAP1-5, KRTAP3-2, KRTAP5-9, KTI12, LAG3, LAIR2, LALBA, LAMC3, LARP4B, LBX1, LCT, LCTL, LEMD1, LENEP, LEPROTL1, LGALS2, LHX2, LIF, LIM2, LIMD2, LIN9, LIPG, LIPN, LMAN1L, LMNA, LMNB1, LMX1B, LOX, LOXL1, LOXL2, LOXL3, LPAR2, LPCAT1, LPGAT1, LRR1, LRRC10, LRRC66, LRTM1, LSP1, LTB4R, LTB4R2, LTV1, LUM, LYAR, LYG1, LYPLA2, LYZ, M6PR, MAD1L1, MAD2L1, MAD2L2, MAFA, MAGOH, MAK16, MAML3, MAP3K1, MAP3K6, MAP3K8, MAPKAP1, MASTL, MBL2, MBOAT1, MCIDAS, MCL1, MCM10, MCM2, MCM3, MCM4, MCM5, MCM6, MCM8, MCTP2, MDGA1, MDK, MED27, MED28, MEIS1, MELK, MEMO1, MESP2, METTL1, METTL22, MEX3D, MFAP2, MFSD12, MFSD6L, MGME1, MGP, MICAL1, MICALL2, MIS18A, MKI67, MLNR, MMP10, MMP13, MMP19, MMP2, MMP7, MMP9, MMS22L, MND1, MS4A2, MS4A4E, MS4A6E, MSANTD3, MSC, MSH2, MSH4, MSMP, MSX2, MTA2, MTBP, MTFR1, MTFR2, MTHFD1L, MTHFR, MTMR2, MYB, MYBL2, MYEOV, MYL4, MYO3B, MYO9B, NAA38, NCAPD2, NCAPG, NCAPH, NCLN, NDC80, NDE1, NDUFAF7, NDUFC2-KCTD14, NFIL3, NFKB2, NGFR, NHLH2, NIP7, NKAIN1, NKG7, NKX2-1, NKX3-2, NLRP10, NME8, NMUR1, NOD1, NOL11, NOM1, NOP10, NOX4, NPHS2, NPNT, NPR1, NPR3, NPSR1, NR5A2, NRBP1, NRM, NSMCE2, NSMCE4A, NSUN4, NTS, NUDT5, NUF2, NUP155, NUP214, NUP37, NUP93, NUSAP1, NUTM1, NXPH4, NXT1, OCSTAMP, OIP5, OIT3, OLIG3, OMP, OR2B11, OR2M5, OR4A47, OR4F17, OR51E1, OR52B4, OR52K1, OR5AK2, OR8D4, OR8G5, ORAI1, ORC1, ORC6, OSTC, OTOP2, OTOR, OTUB2, OTX1, P2RY6, P4HA3, P4HB, PAPOLB, PAQR4, PARP15, PARPBP, PATE2, PAX4, PBK, PBX3, PCDHA7, PCDHB8, PCNA, PDCD1, PDCL3, PDE5A, PDE7A, PDGFRL, PDIA5, PDIK1L, PDLIM4, PGD, PHTF1, PHTF2, PI4K2B, PIF1, PIK3C2B, PITX1, PKIB, PKMYT1, PKN3, PLAC8, PLAU, PLAUR, PLD5, PLEK2, PLEKHG2, PLEKHO1, PLEKHS1, PLK1, PLK3, PLK4, PLVAP, PNLIP, PNLIPRP3, POC5, POLA2, POLE, POLE2, POLE4, POLG, POLR2D, POSTN, PPCDC, PPIAL4G, PPM1G, PPP1CA, PPP1R14B, PPP1R27, PPP4C, PPY, PRAMEF7, PRB4, PRCC, PRDM13, PRG2, PRMT6, PRND, PROC, PROP1, PRSS36, PRSS57, PSKH2, PSMA4, PSMD11, PSME4, PSMG4, PSRC1, PSTPIP2, PTBP3, PTCHD4, PTGER1, PTGER4, PTGFR, PTGIR, PTK7, PTPDC1, PTPN22, PTPN7, PTPRK, PTPRO, PTTG1, PTX3, PUSL1, PXDN, QRICH2, RAB44, RACGAP1, RAD1, RAD51, RAD51AP1, RAG1, RAI14, RALY, RARS2, RAX, RBBP8, RBM14-RBM4, RBM44, RBM8A, RBP5, RCC2, RCE1, RCOR1, RCVRN, REC8, RECQL, RECQL4, REEP4, REL, RETN, REXO2, RFC3, RGS1, RGS13, RGS16, RGSL1, RIOK3, RIPK1, RMI2, RNASEH2A, RNF122, ROR2, RPIA, RPN2, RSPH6A, RTCA, RTKN2, RTP2, RUFY4, RUMY2, S100A3, S100A4, S100A7A, SACK1D, SACK1G, SAMD3, SASS6, SBNO2, SCEL, SCGB1A1, SDC1, SEC23IP, SECTM1, SEMA3A, SEMA4C, SEMG2, SERINC2, SERPINB2, SERPINB3, SERPINB8, SERPIND1, SFN, SGCA, SGMS2, SH2D2A, SH2D4B, SHCBP1, SHOX2, SI, SIK1, SIKE1, SIM1, SIM2, SIPA1, SIRPG, SIRT7, SIX3, SKA1, SKA3, SLAMF1, SLAMF6, SLAMF8, SLAMF9, SLC10A6, SLC12A7, SLC15A4, SLC18A3, SLC20A1, SLC22A1, SLC22A12, SLC23A3, SLC25A19, SLC25A21, SLC2A6, SLC30A5, SLC30A7, SLC35B2, SLC35G3, SLC43A3, SLC45A2, SLC47A1, SLC50A1, SLC6A5, SLC7A13, SLC9A1, SLN, SMC2, SMC4, SNAI1, SNRNP40, SNRPB, SNRPD1, SOAT2, SOCS3, SOST, SP5, SP8, SPACA3, SPACA7, SPAG4, SPATA13, SPATA18, SPC24, SPHK1, SPINK1, SPMIP8, SPON2, SPPL2A, SPRED3, SPRYD4, SPTB, SPTBN5, SRD5A1, SRD5A3, SRSF7, SSNA1, ST3GAL2, STAC3, STAM, STARD6, STARD9, STIM2, STK10, STK31, STRA6, STX6, SULT1C2, SULT1C3, SUV39H2, SVEP1, SVIL, SYCE1L, SYNE3, SYTL1, TACC3, TAS2R41, TAS2R60, TAS2R9, TBATA, TBC1D26, TBC1D28, TBX1, TBX18, TBX19, TBX21, TDO2, TEAD3, TEAD4, TEN1, TES, TFAP2A, TFB1M, TGFBI, THOC5, THOC6, TIAL1, TIFAB, TIMELESS, TK1, TLX3, TMC7, TMEM154, TMEM165, TMEM217, TMEM39B, TMEM44, TMEM61, TMEM89, TMPO, TMPRSS11E, TMPRSS12, TMPRSS6, TMTC4, TNFAIP6, TNFAIP8, TNFRSF18, TNFSF14, TONSL, TOP2A, TOP3A, TP53I3, TPM4, TPRG1, TPX2, TRAFD1, TRAPPC10, TRH, TRIM26, TRIML2, TRIP13, TRMT6, TSACC, TSLIG1, TSPAN2, TSSK1B, TTC27, TTC39C, TTI2, TTL, TTR, TUBA3C, TUBB6, TWIST2, TXLNA, TXNDC5, TXNDC9, TYMP, TYMS, TYRP1, UBALD2, UBASH3A, UBE2C, UBE2I, UCHL3, UGCG, UGT2B10, UGT2B11, UGT2B17, UGT3A1, ULBP1, ULBP2, UNC45B, UNC5B, USP14, USP15, USP31, UTF1, VASH1, VASH2, VAX1, VDR, VIM, VLDLR, VMP1, VRK1, WEE1, WNT10A, WNT2, WNT4, XCL1, XCL2, XXYLT1, YME1L1, ZBTB2, ZBTB8B, ZC3H12D, ZC3H18, ZMYM5, ZMYND19, ZNF26, ZNF367, ZNF394, ZNF436, ZNF682, ZNF683, ZNF726, ZNF738, ZNF750, ZNRF1, ZRANB3, ZSCAN16, ZWILCH, ZWINT
Column: can-23-2093_table_s4_suppst4.xlsx-S4G_Anticorrelated_genes-Unnamed_1

Genes (83): ACTN1, AGTR1, ALDH1A2, ALYREF, ARRDC4, ASF1B, BARX1, BCL11B, BNC1, CDC42EP3, CENPF, COL18A1, COL4A1, CXCL9, DAPK3, DHX8, DLGAP5, DYSF, EBF3, EDRF1, EMILIN1, ENPP1, FAM53B, FANCC, FSCN1, GDF5, GJA3, GLCE, GPR156, HAND2, HNRNPF, HOXA10, HOXA6, HOXA7, HOXA9, HOXC10, HOXC4, HOXC6, HOXC8, HOXD9, HSD17B7, IER2, IGF2BP3, IL5RA, ITPRIP, KLHL14, KRT86, LHX2, LMX1B, MAD1L1, MAD2L2, MAFA, MDGA1, MMP9, MND1, MSX2, MTA2, MYB, NGFR, NR5A2, NUP93, OSTC, PCNA, PDLIM4, PLAU, PLK1, PTK7, RCC2, RECQL, RNF122, SACK1D, SEMA3A, SIX3, SLC30A7, SPHK1, STIM2, TBX18, TLX3, TMPO, TTI2, TWIST2, UGCG, ZNRF1
Column: can-23-2093_table_s4_suppst4.xlsx-S4H_HOXD13_predicted_targets-List_of_HOXD13_predicted_targets

Genes (15): CSGALNACT2, DCP1A, GCM2, GLYAT, GLYATL2, MORC4, MYB, MYO15A, MYO1H, RSPO4, SFMBT1, SLC13A2, SLC35B4, TATDN3, TRIM42
Column: can-23-2093_table_s5_suppst5.xlsx-S5D_CpG-gene_pairs_N_24-Gene_ID; can-23-2093_table_s5_suppst5.xlsx-S5D_CpG-gene_pairs_N_24-Gene_Symbol

Paper: PMC10911804
